Paper: PMC10710458
Gene lists read by software from the paper's tables and supplementary files (Rummagene). Names were converted to human gene symbols, whatever the organism studied; row order is not kept.

Column: 41598_2023_Article_49311.nxml--Hub_gene
Caption: microarray platform limit the analysis power. We used the currently largest sepsis RNA-Seq dataset GSE**1**  Functional and immune cell annotation of the identified modulesGABPAPDS5ARABL6SAMD8MAPK3DDX24NUSAP1RNU7-181PCOPETRIM10IGHV3-21SNRPCC3orf86RTP4ERHUBL7ABLIM3ZC3H15DDX1RPS3PAX5ZNF385AAQP9ARID1ATBX21MYO9BRASGRP4YLPM1CEACAM6LAMTOR3SLC51ANDUFB3RPL31USP12RBCK1LEO1
Genes (33): ABLIM3, AQP9, ARID1A, CEACAM6, COPE, DDX1, DDX24, ERH, GABPA, LAMTOR3, LEO1, MAPK3, MYO9B, NDUFB3, NUSAP1, PAX5, PDS5A, RABL6, RASGRP4, RBCK1, RPL31, RPS3, RTP4, SAMD8, SLC51A, SNRPC, TBX21, TRIM10, UBL7, USP12, YLPM1, ZC3H15, ZNF385A
